Paper: PMC8479467
Gene lists read by software from the paper's tables and supplementary files (Rummagene). Names were converted to human gene symbols, whatever the organism studied; row order is not kept.

Column: main.nxml--Gene_symbol
Caption: in the literature, which revealed their pathogenic mechanism and associated disorders as tabulated in **Table 1**  Particulars for the hub genes and the genes in the top module of PPI networkADORA3CCL4CCR2CD33CXCL1CXCL5CXCL8IFNGITGB2OPRL1PTGS2TLR5
Genes (12): ADORA3, CCL4, CCR2, CD33, CXCL1, CXCL5, CXCL8, IFNG, ITGB2, OPRL1, PTGS2, TLR5
